Source: Rummagene, which extracts columns of genes from supplementary tables. Genes are given as human symbols even where the study used another organism, and not in the table's order.

Genes (7): ZDHHC17 USP47 WWP1 ITPK1 CLU ARID4B RAPGEF2
Column: mmc1.docx-0-Supplementary_Table_1
Caption: Multimedia component 1

Paper: PMC7125550
